Gene lists read by software from the paper's tables and supplementary files (Rummagene). Names were converted to human gene symbols, whatever the organism studied; row order is not kept.

Genes (106): CLDN14, SLC22A8, FCHO2, A1CF, PYY, RNF10, GGT7, SLC22A6, SLC47A1, DNAJC16, PRKG1, SH2D3C, SPTBN1, MRPS6, TMEM174, RILP, MAST3, IDH2, C6orf136, CSNK1G2, MUC1, SLC17A4, TMF1, MBD3, F12, ASAP2, SLC34A1, NR4A1, NHERF4, STC1, EDC3, SIM2, SLC47A2, SLC7A9, ATP1B3, TRABD2B, LSM12, SLC2A9, RHEB, PUS10, SLC22A10, PLEKHF2, DNAH1, PEX13, NBAS, ENG, HPD, MACROD1, HNF4A, WBP11, R3HDML, MAF, MTX2, SLC22A12, DACH1, SCAMP4, VAX2, SLC4A1, GOLPH3L, SERPINF2, EHBP1L1, ABCC10, ALDH3A2, SLC17A3, SLC3A2, SMYD4, SLC22A7, BUD23, INTS7, SLC22A24, HNF1A, ERP27, EEIG1, CFAP299, LPGAT1, PGPEP1, FGFR4, MCL1, INSR, UMOD, SLC17A1, DDI2, TP53INP1, WDR1, GLYCTK, GP2, CMIP, SLC25A39, RIPOR2, GNAS, ACSS2, ZSCAN23, IGF1R, MLXIPL, PITPNA, NUDC, GSS, HNF4G, GPD1, MAPKAPK5, VMP1, SLC22A11, USP2, PNPLA3, ACVR1B, DPY19L4
Column: 41467_2026_76649_MOESM5_ESM.xlsx-Supplementary_Data_3-Unnamed_5

Genes (7): SLC22A11, SLC17A1, SLC22A8, TUBB6, SLC22A12, SLC2A9, SLC22A6
Column: 41467_2026_76649_MOESM7_ESM.xlsx-Supplementary_Data_5-Supplementary_Data_5_Known_drug_targets_of_hyperuricemia_or_gout_in_gene_prioritization

Genes (26): WDR1, R3HDML, A1CF, SLC17A4, MAF, SLC17A3, SPTBN1, FCHO2, SLC22A12, IGF1R, STC1, TMEM174, MLXIPL, RIPOR2, SLC2A9, EEIG1, RNF10, HNF4A, SLC17A1, ENG, HNF1A, INTS7, MUC1, SLC22A11, HNF4G, SH2D3C
Column: 41467_2026_76649_MOESM13_ESM.xlsx-Figure_5e-Figure_5e

Paper: PMC13582940
